Paper: PMC6794346
Gene lists read by software from the paper's tables and supplementary files (Rummagene). Names were converted to human gene symbols, whatever the organism studied; row order is not kept.

Column: fnins-13-01059.nxml--Unnamed_1
Caption: GTPases, immune receptors, flotillins, annexins, tetraspanins, apolipoproteins, heat shock proteins, and ESCRT associated proteins (**Table 2**)  Identification of exosomal markers in CSF-derived EVGene nameRAB10HLA-AHLA-DRAHLA-DRB1HLA-DRB5CD14CD59FLOT1ANXA1ANXA2ANXA4ANXA5ANXA6ANXA7ANXA11CD9CD81CD82TSPAN4APOA1APOA4APODAPOEHSPA1AHSPA8HSPB1HSPD1HSPE1HSP90AA1HSP90AB1PDCD6IPSDCBP
Genes (32): ANXA4, HSP90AA1, HSPD1, HSPE1, APOA1, ANXA1, HSP90AB1, TSPAN4, CD82, CD9, CD14, HLA-A, APOD, ANXA6, APOE, HLA-DRA, ANXA2, FLOT1, CD81, HLA-DRB5, APOA4, HSPA1A, ANXA5, ANXA11, SDCBP, HSPB1, HLA-DRB1, PDCD6IP, CD59, ANXA7, HSPA8, RAB10

Column: Table_3.XLSX-Pooled_proteome_dataset-GeneSymbol
Caption: We identified a total of 429 unique proteins across both cohorts (Supplementary Tables S2, **S3**)  Peptides identified and quantified in TMT-labeled experiment  Click here for additional data file
Genes (289): KRT2, NES, PRH1, KRT3, YWHAG, AHSG, CA3, BHMT, HSPD1, LITAF, PC, RAP1A, KRT6A, PGK1, OR6C2, ACAA2, TOLLIP, ATP1B3, SOD2, CDSN, IDH1, ITGB2, PEBP1, H1-3, SCGB2A2, TXN, SUCLG1, PLEKHB2, RAB10, CD9, SERPINA1, TRPC4AP, KRT31, TUBA1B, ATP1A2, HSPE1, CD81, FBP2, CYP2C8, RPS8, GSN, GAPDH, RPL27, GSTP1, PARK7, AHNAK, ACTB, HLA-DRB5, KRT85, PRDX6, GPD1, CD59, OTC, GNAS, S100A9, CYTH3, RPS3, DCD, PTK2, MFGE8, KRT82, ALDH1L1, SERPIND1, PRDX1, HLA-A, CYCS, PKP1, HSPA8, ARG1, BLMH, HNRNPA1, ANXA6, SARDH, PRDX2, HLA-DRA, COL1A1, ANXA5, KRT18, EEF2, MYH6, ATP1A1, PKM, GGCT, AZGP1, PRB2, KRT27, HSPA1A, SELENBP1, COXFA4, ALDOB, C4A, ACSL1, KCNJ13, ABCD2, HBB, S100A7, KRT14, FLG2, APOA1, HSPA9, RAC1, HRNR, PDIA6, RPS7, CTSD, AK2, HSP90AB1, MDH2, NPM1, MYH9, LTF, SCGB1D2, AHCTF1, PRDX5, ANXA4, CDC42, APOA4, HSP90B1, DSP, TKT, CPS1, KRT8, ANXA2, ALDH6A1, SOD1, PRSS3, P4HB, PLTP, ACLY, NME2, KRT77, S100A8, XRN2, APCS, SERPINB3, SLC5A5, KRT9, ATP5F1D, EIF5A, PFN1, GNMT, APOD, MUCL1, ENO1, UGT2B10, LCN1, ATP5F1B, POM121, JUP, PIGR, PDHB, HADH, ALDOC, ALDOA, ASS1, SDCBP, FLG, DSG1, CS, SLC25A5, FH, H4C1, PTGDS, EIF4A2, GNB1, KRT6B, KRT4, DSC3, AHCY, SERPINB12, CTSV, KRT16, GPM6A, DSC1, ALDH7A1, SLC39A12, HBA1, HSP90AA1, GLUD1, TGM3, PMP2, GSDMA, HADHB, ALB, KRT1, HSPA5, TTR, GM2A, ATP5F1A, HADHA, CRP, VIM, YWHAZ, HNRNPA2B1, CFL1, FABP5, ACACA, CAT, GOT2, RPSA, S100A6, FABP4, CALR, AMY1A, CALML5, STATH, KRT10, ACTA2, CPA4, ACO2, CKM, MARCKS, HAL, ADK, APOE, ACAT1, PLSCR1, LDHB, LGALS7, TGM1, ATP2B3, BSG, H3C1, ACADS, UBC, KRT17, SYCP2, EDIL3, PHB2, SBSN, RNASE7, C3, PYGL, ALDH2, ATP2A2, FASN, FOLR1, CD14, ACOX1, KRT5, PPIA, ETFB, HSPB1, CLU, HSD17B13, RPL13, KPLCE, PDCD6IP, RPS20, YWHAE, GSTM5, LYZ, KRT26, CASP14, SCP2, RPLP2, PIP, H2AJ, H2BC18, TUBB, DICER1, CES1, CYP2W1, RPL4, KRT13, ENPP6, HMGCS2, ADH1A, AGT, AQP1, RGN, PSMB3, RHOC, VDAC3, CSTA, CYB5A, SMR3B, KRT80, AKR1C3, CST3, RPL31, SPIN4, KRT78, ALDH1A1, MAT1A, KRT73, TPI1, TF, CHEK1

Column: Table_3.XLSX-individual_proteome_dataset-GeneSymbol; Table_2.XLSX-individual_proteome_dataset-Gene_Symbol
Caption: We identified a total of 429 unique proteins across both cohorts (Supplementary Tables S2, **S3**)  Peptides identified and quantified in TMT-labeled experiment  Click here for additional data file
Genes (199): ANXA1, KRT83, KRT86, KRT4, CCDC73, CRP, STATH, KRT72, FGA, CD14, ANXA5, CD59, ENO1, HLA-DRA, CALML5, TGM3, HLA-DRB1, DNAJC16, AMY1A, JCHAIN, C9, PEBP1, ANXA4, MYH9, CLU, FLG, CYSTM1, ANXA11, HBB, CD9, C4A, GPRC5C, ATP1B1, TUBB4B, TPI1, GNAS, FLG2, KRT5, HLA-A, CA2, KRT17, P2RX3, S100A7, SOD1, CST1, ATP5F1B, KPRP, KRT3, TF, KRT27, PPIA, ATP1B3, SLC12A2, CAT, ACTA2, PTGDS, ACTB, S100A8, H2BC18, RAC1, TSPAN4, FN1, CDK13, CTSD, ALB, KRT33B, POF1B, EDIL3, CASP14, SLC44A1, CSTA, KRT2, PRDX1, HSPA1A, HSPA8, UBC, FOLR1, H2AJ, FABP5, KRT26, HAL, ANXA6, ENPP6, MSN, PRSS3, KRT13, ATP1A1, CALML3, ITGB2, YWHAE, GNB1, AZGP1, RRAS, ZG16B, PKM, APOD, FCER1G, ARG1, SPP1, GSN, HRNR, MFGE8, HSPA5, CPNE7, SCGB2A2, AQP1, MDH1, GPM6A, TPM3, LGALS7, KRT12, KRT80, KRT6B, S100A9, KPLCE, PSMB3, CRABP1, PRDX2, PSMA4, YWHAZ, RAP1A, CDSN, KRT84, CAPN1, APCS, PKP1, NCCRP1, DSG1, BLMH, LTF, GAPDH, PIP, JUP, PDCD6IP, APOE, AHNAK, H3C1, H4C1, ANXA2, DSP, ATP1A2, DSC1, LCN1, FBLN1, LDHA, S100A11, TTR, KRT1, PSMB6, KRT6A, NES, HSP90AA1, KRT14, KRT77, TGM1, CST3, SLC3A2, KRT34, APOA1, SERPINB12, SLC39A12, WNK2, CYBRD1, AHSG, KRT31, SGF29, EFEMP1, SERPINB3, LDHB, SERPINA1, LMNA, HSPB1, SMR3B, CD81, C3, ALDOA, DCD, PLEC, SHISA5, SDCBP, BSG, GNAI2, KRT85, KRT78, TXN, TOLLIP, SLC5A5, RDX, PGK1, KRT9, LYZ, KRT10, ALDH1A2, APOA4, LZTS3, PPP4R3B, TUBA1B, PLTP, KRT16

Column: Table_2.XLSX-Pooled_proteome_dataset-Gene_Symbol
Caption: et al., 2018. We identified a total of 429 unique proteins across both cohorts (**Supplementary Tables S2**)  Proteins identified and quantified in TMT-labeled experiment  Click here for additional data file
Genes (374): NCCRP1, FOLR1, CLU, KRT6A, FH, CPS1, HNRNPA1, DECR1, SERPIND1, CST4, PFN1, GGH, PGK1, RNASE7, HRNR, PSMC5, ACAA2, TKFC, CALML5, PGAM4, HADHB, RGN, LITAF, ATP1A1, PTBP1, CD9, CD14, VIM, NPM1, PDIA6, SCGB1D2, RPS20, PRH1, ALDOB, PHB1, GAPDH, PSMA6, PHB2, RAC1, SLC5A5, HADH, ALDH6A1, AKR1C3, ALDH1A1, TKT, S100A7, SLC25A6, KRT78, SCGB2A2, AK2, GNAI2, LDHA, CAT, CSTA, PEBP1, ATP1B3, ASS1, CRP, TXN, RPL11, ADH1A, ATP2A2, ALDOA, EIF5A, CA3, LDHB, APCS, ANXA6, PGRMC1, CD59, PRDX1, PDHB, GSDMA, DSC1, A2M, KRT14, C9, C3, GLUD1, JCHAIN, AHCTF1, MUCL1, RPL23, HSPD1, H1-3, CKM, FLG, SPIN4, CALML3, DICER1, HSPA9, ALDOC, CYTH3, CYSTM1, SSR1, SHISA5, CAVIN1, DCD, ANXA4, H2BC18, IDH3A, EPPK1, RPSA, ACAD11, HLA-A, YWHAZ, CYB5A, EEF2, KRT16, RPL31, RPS25, MFGE8, GPM6A, CALM1, H4C1, PDCD6IP, HSD17B13, PSMB1, KCNJ13, KRT2, PLSCR1, ACTB, AHSG, UGT2B10, ACSL1, CHEK1, OTC, MYH9, PRDX6, SERPINB3, FABP3, DSC3, LAP3, APOA1, APOA4, ACLY, ATXN2L, PLTP, GSTM5, PSMA1, CDSN, HLA-DRB5, HLA-DRB1, ACO2, MTCH2, VDAC3, PRB2, ANXA5, SUCLG1, BDH1, GNMT, ADK, PTGDS, KRT18, STATH, CYP2C8, LTF, BHMT, KRT9, RHOC, HNRNPA2B1, TUBB4B, ATP1B1, GPI, FBP2, HSP90B1, RPS19, LYZ, S100A6, PRDX2, FBLN1, CASP14, KRT82, GDI2, ACACA, HSPE1, HSPB1, SLC39A12, SARDH, H2AX, TOLLIP, GNAS, KPLCE, POF1B, KRT3, ATP5F1D, YWHAG, BLMH, SMR3B, KRT17, MDH2, KRT27, FABP4, NME2, HEG1, UBC, HADHA, ACTA2, SELENBP1, ANXA7, ATP5F1B, LGALS7, PKP1, JUP, S100A11, H3C1, PPIA, RPL4, GSTP1, KRT23, PCBP3, CPA4, TRPC4AP, ACADS, ATP1A2, TTR, PRNP, SERPINA1, POM121, AHNAK, KRT4, ALB, KRT85, ETFA, GM2A, IDH1, KRT77, ACOX1, SDCBP, TGM1, CYP2W1, CS, HBA1, RPLP2, RPS3, MYH6, MGP, CPNE3, PRR4, PTK2, OR6C2, CD81, PIGR, HSPA5, PGM1, ATP2B3, ACAT1, P4HB, BSG, HSP90AB1, COXFA4, ACAA1, SOD2, ITGB2, PIP, S100A9, ANXA1, RPL27, RAP1A, RAB10, EIF6, CES1, FXYD1, KRT13, KRT10, ANXA2, NUCLEOLIN, HPN, CDC42, CD99, FABP5, S100A8, AGT, PC, LCN1, APOD, C4A, COL1A2, EDIL3, KRT31, HMGCS2, KRT12, H2AC7, ALDH7A1, KRT80, HSPA8, HAL, ENPP6, CST3, GPD1, PYGL, KPRP, SYCP2, GGCT, GSTA5, SLC3A2, FASN, GOT2, HLA-DRA, RPS8, GNB1, CD82, ALDH1L1, PKM, GSN, KRT8, SLC25A5, SUCLG2, VCP, PRSS3, KRT1, ARG1, MSN, COL1A1, SPP1, KRT26, HSP90AA1, KRT73, PARK7, MYH4, MARCKS, KRT5, TGM3, YWHAE, SBSN, TECR, ABCD2, VTN, SCP2, TUBA1B, TPI1, NES, SOD1, SEMG1, ANXA11, ATP5F1A, KRT6B, DSP, CTSV, EFEMP1, AHCY, HSPA1A, PSMB3, LYN, RPS7, MAT1A, SERPINB12, PLEKHB2, XRN2, ETFDH, DSG1, RPL13, SLC25A3, CALR, ALDH2, EIF4A2, PRDX5, ENO1, AQP1, CTSD, FLG2, RPS3A, CFL1, APOE, COX5A, FLOT1, ETFB, AZGP1, TF, LMNA, CYCS, AMY1A, HBB, MDH1
